Paper: PMC11003710
Source: Rummagene, which extracts columns of genes from supplementary tables. Genes are given as human symbols even where the study used another organism, and not in the table's order.

Column: CTI2-13-e1506-s002.xlsx-Supplementary_table_1-Supplementary_table_1_Differentially_expressed_genes_from_CD177_Treg_cells_vs_CD177_-_Treg_cells
Genes (510): TUBA1B ACTR3 CSRNP1 GZMB EPB41 SDC4 MYO1E STAT4 GRINA IL16 HYOU1 PSME2 EIF5A UBA6 SLC1A5 HLA-A CAPN2 FKBP5 LEF1 DDHD1 IFI16 ILF2 SLC5A3 LRRC61 GPAT3 COX5A ARF4 HMGB2 SLC27A2 DLGAP4 PSMD1 VMA21 PHLDA2 DIRAS3 CMSS1 NFKBIZ PSMA6 LMCD1 ATP1B1 LDLRAP1 APOBEC3C MBOAT7 TRAF1 CTNNB1 CRADD KBTBD8 HADH CD58 TRIM16 SRSF5 CHID1 NINJ1 HSD17B10 PTPN11 HSPA5 STX11 S100A4 STAT3 GCNT1 HAPLN3 CD82 RANBP1 VDAC1 RFTN1 NAMPT GAPDH GIMAP5 SYNE1 CYC1 NAGK TUBA1C BEX3 TYMP PYHIN1 CD79B DUSP4 RIOK1 NFKBID PDGFA PSMA2 RPLP2 TBC1D8 PRDX1 ZMIZ1 SYNE2 CAMK1 ZBTB32 PRORP PDCD1 CTNNA1 LCK MBIP DESI1 SMS ITM2B CD52 ACP5 RNF149 RPL19 TNRC6B MEF2D RRP1 SLC29A1 LAPTM5 YIF1A IQGAP2 SLCO4A1 GNL3 LTA IL2RA BHLHE40 SLC61A1 TRAF3 CNOT6L FNDC3B ZBED2 LGALS3 TC2N CDC42SE2 MRPL12 STAT5A RPS14 ODF2L C7orf25 MRNIP TLE5 HLA-B RPL13A GEM RPS4X NME1-NME2 CXCR6 PDE3B CD4 EVI2B FCMR PLAAT4 YWHAE RBBP8 NR4A1 GRAMD2B CD59 BLTP3B HDAC7 IL6R TMX1 TBC1D10C MGAT4A SIPA1L1 ICAM1 ATP6V0B ATP6V1C2 PTPRC NFKBIA PPIL1 APOBEC3G STIP1 AKAP5 RPL3 HSP90AB1 CASP8 PSMD7 SELENOT ANKRD10 SLC25A4 NFKB1 DGKA SARAF SERPINB9 CDKN1A ZFP36L1 CCND2 FOXP1 NME1 CCL22 CDK6 GIMAP1 CD276 TNFRSF18 ST6GALNAC4 EBNA1BP2 IRAK2 LAG3 CADM1 ACSL4 GRSF1 SYNGR2 TSPAN13 GNPTAB NSF APLP2 GIMAP1-GIMAP5 PTER CPEB4 NLRP1 CCR8 MYO1C ENTPD1 NOC3L NRIP1 PSMB6 MAL TPMT NEDD9 EML4 EVL CRELD2 DNPH1 ACOX3 RESF1 SCAMP3 CHSY1 YWHAQ PXK SLC43A3 OTULIN RBL2 HLA-C ENO1 PHLDA1 PRKACB SERPINE2 POU2F2 RPL11 HM13 UBB PPAN GIMAP7 PDIA6 ADORA2A CUL9 TSC22D3 BAK1 TNFRSF11A RHOC MPP1 SECTM1 GOT2 PRG2 LGALS1 CXCR4 PKM IL4I1 CCR1 CD70 IL2RB PMM2 TM2D3 PRMT1 BCL2L1 SNX4 EPAS1 GNL2 EBI3 REL CAVIN3 RUNX3 KDM6B TPI1 PPA1 WIPF1 RPLP1 CST7 UBASH3B MYL6 PNO1 CD7 IL24 CXCR3 MTCH2 IL18R1 LAPTM4B CFLAR TNFRSF1B PIM3 ICOS LDHA GIMAP4 ABTB2 HSPA1B GPX7 BMERB1 GNA15 GGT1 GMFG ARHGDIB HTATIP2 ZNF282 ATP5MC3 ACTG1 MAP2K3 SH2D2A TMPRSS6 SPAG9 ARHGEF3 RTCB MYDGF IL12RB2 HFE MZB1 FOSL2 UBXN11 KDM5B AKIRIN2 RPL31 EEF1D MAP1LC3A ANKRD44 ACOT9 ITGB7 IGFLR1 FUCA2 TNIP1 DNAJB11 SPECC1L PTPN1 ID3 TNFAIP3 PRF1 TNFRSF9 TIMM50 PSMC3 F5 ACTB C1QBP MYO1G FMNL3 ISOC1 ID2 IL1RN LUZP1 NTRK1 TNFRSF4 RELB EEF1G PTP4A3 BATF PIK3IP1 GSTO1 IL2RG PLAGL1 PRDM2 TMED3 PSMB3 JAML ERI1 KCNN4 LAYN ZNF410 STX1A THADA PLAGL2 DPYSL2 GNG5 RPS29 VDR BZW1 ZC3H12A NEU1 CD177 SPCS1 ANKLE2 TMSB4X PLA2G4C PARK7 GM2A CHPF ZFP36L2 ABLIM1 SZRD1 ACAP1 TRIM22 MAP7D3 IGF2R SLC7A5 TUBB ADCY3 PDLIM7 S1PR1 IL15RA TNFRSF8 SRA1 PAM CALR SLC3A2 GATA3 CD80 PHB1 CTLA4 SQLE LMNA EIF4G1 NCALD HAVCR2 RAB37 CORO1C MRPL51 TFRC TMEM123 LST1 CSF2RB AMIGO2 CISD3 EMP3 C16orf54 TOP1 PFN1 CEACAM1 IL1R2 SNX10 ARHGAP15 RAN IL21R HSPB1 TRAT1 CLIC1 NFAT5 SLC39A8 MDFIC ARF6 WHRN IFITM1 INPP1 WARS1 CX3CR1 TNF IFRD2 NDFIP1 PRDX5 KLRB1 TNIP2 IL4R HIF1A PRNP MCUB LAIR2 TUBB4B FOXP3 RPL13 GNLY RPL27A TPM4 TXN CUL1 TNS3 SDF4 RPS3 GADD45A ANXA6 IL1R1 HSP90B1 IKZF3 FYB1 RPL34 SAT1 CD63 DNAJA1 PSMD11 BIRC3 CCR7 BST2 RPL30 CD83 PTPN7 NFKB2 NAXE EML2 LIMD2 TTYH3 PPP2CA TXNIP DUSP2 PGK1 IL12RB1 RASGRP2 TSPAN33 ISG20 CYFIP1 UNC119 KPNA2 UXS1 SQSTM1 SLFN5 RGL4 UTRN CTSC SNX9 CRYBG1 HSPH1 INPP5F MREG ATP6V1B2 KLF2 SLC35F2 CSF1 IRF4 TXNDC17 TXK MRTO4 PBX4 SCO2 CHMP2A PRPF40B HIVEP3 CCT3 TRAF3IP3 RHOG RPS11 ARL4A RPS6
